Source: Rummagene, which extracts columns of genes from supplementary tables. Genes are given as human symbols even where the study used another organism, and not in the table's order.

Genes (7): USP25 CDH5 FOXO3 VIM SNAI2 SNAI1 ACTB
Column: mmc1.pdf-1-TGFB1

Paper: PMC12069240
